Paper: PMC7989705
Source: Rummagene, which extracts columns of genes from supplementary tables. Genes are given as human symbols even where the study used another organism, and not in the table's order.

Column: CTM2-11-e356.nxml--Unnamed_0
Caption: tumorigenesis is a multistep process that gradually transforms normal cells into highly malignant derivatives. **1**  List of solute carriers (SLCs) playing different roles in pancreatic cancerASCT2NBCn1LAT1xCTZIP4ZIP6/LIV‐1SMCT1ZIP3MgtEhCtr1, Ctr1, COPT1NBCe1GLUT1NHE1SGLT1VNUTOCT2CNT1CNT2ENT1ENT2ENT3
Genes (23): SLC22A7, SLC39A6, SLC7A5, SLC5A1, SLC29A2, SLC1A5, SLC7A11, SLC17A9, SLC31A1, SLC2A1, SLC22A3, SLC28A1, SLC39A4, SLC29A1, SLC5A8, SLC28A2, SLC4A4, SLC6A14, SLC9A1, SLC4A7, SLC41A1, SLC29A3, SLC39A3

Column: CTM2-11-e356.nxml--Unnamed_2
Genes (14): SLC17A9, SLC28A2, SLC41A1, SLC5A8, SLC4A4, SLC9A1, SLC29A1, SLC1A5, SLC2A1, SLC5A1, SLC29A2, SLC29A3, SLC28A1, SLC7A11
